Gene lists read by software from the paper's tables and supplementary files (Rummagene). Names were converted to human gene symbols, whatever the organism studied; row order is not kept.

Genes (45): ID1, SND1, CWF19L1, TMEM245, GPX1, KIFBP, CGREF1, RAB5B, PLEKHA1, MAP2K2, PPA2, CCDC32, HARS2, SLC7A6, STAU1, AFG1L, NEK4, CCDC93, MLEC, PDE2A, ABCB9, PLCL1, GPT, TFB1M, MYO6, CRAT, SULT1A1, ERLIN1, FLOT2, ZFYVE1, ATP23, LMOD1, KYAT3, RAF1, CYSTM1, KHK, DCC, MON1A, CALU, RANGAP1, NKIRAS1, CSE1L, PPP1R16A, SLC7A6OS, DISP2
Column: pone.0319278.s001.docx-0-ID

Genes (44): RAB5B, GPT, NEK4, MON1A, NKIRAS1, DISP2, GPX1, PLEKHA1, STAU1, CWF19L1, RANGAP1, SND1, PLCL1, TFB1M, CRAT, TMEM245, KHK, ERLIN1, RAF1, SLC7A6OS, KYAT3, MYO6, MLEC, CCDC32, HARS2, DCC, SULT1A1, LMOD1, KIFBP, ATP23, ZFYVE1, PPP1R16A, SLC7A6, CALU, CGREF1, CYSTM1, PPA2, PDE2A, AFG1L, ABCB9, CCDC93, MAP2K2, FLOT2, CSE1L
Column: pone.0319278.s001.docx-1-ID

Paper: PMC11844858
